Gene lists read by software from the paper's tables and supplementary files (Rummagene). Names were converted to human gene symbols, whatever the organism studied; row order is not kept.

Genes (30): ADGRG1, CA5A, CD9, CDR2L, CES4A, DCC, E2F2, EVA1A, FAIM2, FTCDNL1, FZD10, GPRIN3, GRID2IP, H2AC25, KLF9, LPAR1, LRATD1, LRRC8C, MAP2K3, MEI4, NEURL1, NSUN7, PABIR2, PABPC5, PCDHB11, RBFOX3, RGS4, SESTD1, TGM2, WWC1
Column: MRD-92-e70068-s002.pdf-1-ARHGAP36

Genes (27): ART4, BARD1, BCO2, BDH1, CD200, CFAP46, DHRS3, EPHA1, EPHX1, FMNL1, LPIN3, LRRC15, LSMEM1, MAMLD1, MAP1LC3C, MTARC2, OMP, OSCP1, PDGFB, PIK3AP1, RNF133, SPTSSB, ST14, TEX2, TLR2, TMEM154, TRO
Column: MRD-92-e70068-s002.pdf-2-LOC505099

Genes (24): ABCA1, ABCC9, AMIGO2, ANK1, CD24, DAPP1, DQX1, FRK, GLRX5, IYD, KCNH8, MAB21L2, NET1, PCNT, PHF24, PPARGC1A, PSD4, PTX3, RPS28, SS18L1, TRIB1, WLS, ZNF169, ZSWIM3
Column: MRD-92-e70068-s002.pdf-3-PTHLH

Genes (28): ABCA4, ADAMTS2, C2CD4B, CCN1, CLEC14A, CTH, CYP17A1, GLIS1, HMGCR, IARS1, IL3RA, INPP5F, KCNJ8, LCA5, NEDD4L, PPP1R1A, PPP4R1, RILPL1, RIMBP2, RIPK2, SDCBP, SEMA5B, TCFL5, TM4SF1, TMTC2, TNFRSF18, TUBB2A, ZNF541
Column: MRD-92-e70068-s002.pdf-4-S100A4

Genes (29): ADAM19, ALPL, APOBEC1, ASTE1, CD274, CNTNAP4, ELAVL2, FAT2, FUT6, IKBKE, INTS2, LGR5, MARCHF3, MTCL2, NFIB, OR11H6, PDE11A, RNF144B, SLC38A5, SRGAP3, SYTL5, TGM5, TMEM144, TMEM200A, TMEM92, TSHZ3, WARS1, ZFP36, ZMYND12
Column: MRD-92-e70068-s002.pdf-5-TAB3

Genes (20): ACTC1, AMPH, ANKRD9, BEND6, CLMN, CNOT3, FAM131C, FAM53B, GP9, GPR135, IFIT2, KRT6A, METRNL, NCF1, PLPPR1, RAB38, RPS21, RUSC2, TMEM232, VWA7
Column: MRD-92-e70068-s002.pdf-6-CEP112

Genes (28): ANKRD37, CADM2, COL3A1, CSGALNACT1, GRIN2D, HSD3B1, IL7R, KCNE5, KRT76, LY6E, MAP6, MAPKAPK3, MIS18BP1, MSN, PDCD1, POLN, PTP4A3, RAB11A, RPS6KA1, SGIP1, SH3YL1, SPOCK1, STON2, SYT2, TAFA3, TLR5, TRIB3, TRPC5
Column: MRD-92-e70068-s002.pdf-7-CKB

Genes (24): AFMID, ALCAM, CBR1, CCDC184, CHI3L2, DOT1L, HOXD9, HRCT1, IL6ST, ITPKA, LDLR, LLGL2, LRTM3, LURAP1L, PKIB, RASA2, RASGEF1A, REG4, SELP, SMIM17, SMTN, TIGD3, ULK2, ZACN
Column: MRD-92-e70068-s002.pdf-8-TM4SF20

Genes (27): CFTR, CPA3, DNAJA4, DSC2, ETFBKMT, EXO1, FABP5, FUT8, GALNT15, GJB3, GPR156, GRIN1, GUCY2C, LRRIQ1, MACF1, NETO1, NUP205, PCED1B, PLEK, PRKCB, PVR, SMAD6, THEM6, TMEM18, TNFRSF8, TUBB2B, ZKSCAN1
Column: MRD-92-e70068-s002.pdf-9-TMEM54

Genes (25): ACSM3, ARL13A, AZGP1, BACH1, BSN, CCN2, COL5A2, EFNB2, FERMT1, GJA5, IDNK, KCNJ16, KCNT2, MICAL2, NDNF, NGF, NTSR2, PDE7B, PROCA1, RASL11A, SLC24A3, TEX9, TGFB2, TMEM229B, YEATS4
Column: MRD-92-e70068-s002.pdf-10-UBE3D

Genes (28): CDKL2, CNTF, DNAJB11, DOK6, ENTREP1, GPC5, GPR18, GREM1, HMGCS1, MATN3, MX2, NDST3, PASD1, PHACTR1, PLEKHF1, PPP1R42, PRR11, PTPRB, RETREG1, RHPN1, SDC1, ST8SIA4, STIMATE, STK10, TJP2, TMEM95, UTP20, ZNF157
Column: MRD-92-e70068-s002.pdf-11-STK17A

Genes (29): AHR, ATXN2L, BDNF, CACNG4, CCDC150, COL6A5, DCAF16, FNDC10, GNAI1, GSN, INSIG1, IQUB, JUND, LAP3, NECTIN4, NEIL1, NFIA, NTN1, PDGFRA, RBM46, RND3, SCAND3, SLC7A11, SPAG16, TAMALIN, TNFAIP3, UBASH3B, YDJC, YJEFN3
Column: MRD-92-e70068-s002.pdf-12-LOC112444614

Genes (28): ATP13A3, BMP4, CBS, CILP, CNIH3, COL14A1, CSF2RA, CXCR6, DAB1, DAB2, FJX1, GRM5, HAS2, IER2, IL2RB, KCNMB4, KRT6B, NMUR2, NSDHL, OGDHL, PDP1, PIK3IP1, RDM1, SEZ6L, SLC6A13, TMEM130, ZBTB8A, ZNF581
Column: MRD-92-e70068-s002.pdf-13-HYDIN

Genes (26): AEN, ANXA1, BCR, ETS2, FBXO33, FSHR, GAB3, GABRA3, GIMAP8, GRB7, GRIK1, GRK6, HS3ST1, IQCH, KIF26A, KLHL17, PECAM1, PER2, PTGDR2, SHISA9, SLC1A3, SLC30A2, TFPI2, TRH, TST, ZNF365
Column: MRD-92-e70068-s002.pdf-14-FBLIM1

Genes (25): ARAP2, ARC, B3GALT4, BASP1, CCDC8, CCRL2, CFAP58, CNR2, COL27A1, FAM78A, FILIP1, GAL3ST2, HES1, IGFBP3, KCTD12, MED23, MMP9, MYOM2, PMVK, PNPO, PSPH, RPS27, SHISA2, TTC8, XXYLT1
Column: MRD-92-e70068-s002.pdf-15-RNASEL

Genes (28): ANKRD50, ATP1A2, BAIAP2, CAVIN2, COL12A1, CYP2C19, CYP51A1, EML1, FAM43B, FAP, FRMD3, GFRAL, HOMER2, KCNB2, LRRFIP1, LRRK1, MEGF10, MFSD6L, NPTX2, PDC, RIMS3, SCARA5, SGMS2, SLC16A3, SSC4D, SYT3, TMEM182, UBXN10
Column: MRD-92-e70068-s002.pdf-16-CALB2

Genes (30): ABCB1, BRINP2, CCDC87, CDC42SE1, CLIC6, CNNM2, CNTN4, DSG2, FRS3, GATM, GLYAT, HCN1, HSPH1, HUNK, ITGA7, ITPRID2, MAP10, MET, NAIP, NWD2, PGLYRP2, S1PR5, SEMA3C, SLC1A4, SLCO4C1, SMPD3, STIP1, TLCD2, TNFSF18, ZNF862
Column: MRD-92-e70068-s002.pdf-17-LOC789148

Genes (28): ANKRD61, ARHGEF2, ASTN1, BTBD3, CELF4, CPQ, DTX1, DUOX2, DUSP5, ID4, NRXN1, OVOL3, PRIMA1, PRR5, PTER, RAB39B, RGL3, RHOB, RINL, SAP30, SERPINB2, SLC28A2, SLC38A3, SSTR1, STAC2, TMEM132B, TRPV6, YOD1
Column: MRD-92-e70068-s002.pdf-18-SARDH

Genes (26): ANKUB1, CCDC183, COL25A1, CPAMD8, DYDC1, F2RL2, FHL3, FOSL1, GABRR3, GLIS2, GPR22, GSDMD, INPP1, KCNE4, LIMCH1, LMNA, NXNL2, PRRG2, RBP4, SLC19A2, SLC25A35, SLC5A9, STRIP2, STXBP5L, TACR1, TSPEAR
Column: MRD-92-e70068-s002.pdf-19-FRMD4B

Genes (26): ADAMTSL3, AHSG, ARHGEF4, ARSI, C1R, COQ8A, DRC1, FDX1, FLT1, GRM8, HTR6, IL12A, KLF13, MAFG, METTL13, NR0B1, PLK2, PPP2R2B, SAMD13, SETMAR, SGK1, SLC10A6, SLC25A27, SLC9A9, SMIM18, UQCC5
Column: MRD-92-e70068-s002.pdf-20-LOC101903858

Genes (26): ANGPTL6, APLP1, AQP3, ARHGAP26, CHORDC1, COLEC10, DMRTA1, DTX4, GPR137C, KCNH1, KRT8, KYAT1, MAFF, METTL4, NPR3, PDE5A, PDZD7, PRDM16, RNF125, RPL3L, SEPTIN4, SUSD5, TRIQK, TUBA1C, URB2, XKR8
Column: MRD-92-e70068-s002.pdf-21-GPRC5A

Genes (26): ARHGEF2, ARL4C, B3GALT4, BCAT1, CHD1, DNAJB14, ELAVL3, EXO1, FABP5, FZD10, IL22, IPPK, ITPRID2, LRRFIP1, MVB12B, NFKB1, PDIA2, PPP1R15B, RASSF1, SLC20A1, SLC4A7, SV2B, TMEM100, UBE3D, VILL, ZNF696
Column: MRD-92-e70068-s006.pdf-1-MOB3B

Genes (22): ACBD3, ATP6V1C1, CNKSR3, CROT, DNAJB1, FRMD3, GPR75, HIGD1A, HSF2, MANBA, MAP2, NAA25, ODAD2, PSPH, RASA2, RIPK2, SAXO6, SLC19A2, SYN3, TCF7, TRIL, XRN1
Column: MRD-92-e70068-s006.pdf-2-IFI6

Genes (21): ARHGEF4, B3GNT3, CCDC183, CPAMD8, DUSP18, DYDC1, FAM133A, FOSL1, ID3, NEDD4L, NFKB2, P2RX7, PTER, RIMS2, SCML2, SLC11A2, SP100, SPATA33, TJP1, TJP2, TNK1
Column: MRD-92-e70068-s006.pdf-3-TCAF2

Genes (20): ALDH1A2, CPA3, EHMT2, HEXIM2, IL2RB, MAK, PABPC5, PPARGC1A, PPP1R14C, PRIMA1, PRRG2, RASSF4, REELD1, RUNX3, SPAAR, TEX11, TMEM35A, TRPC5, WDR87, ZNF516
Column: MRD-92-e70068-s006.pdf-4-DNAJB11

Genes (22): AEN, ANKUB1, BIRC3, CALB2, FJX1, HPCAL4, IL15RA, LARP4, LRRK1, NEDD4, NR0B1, NRCAM, OGDHL, SLC38A5, SSH2, TIGD3, UBASH3B, UHMK1, VIPR2, YEATS4, ZFP36, ZNF213
Column: MRD-92-e70068-s006.pdf-5-GJA5

Genes (21): ABCB1, ANKRD34B, DAB1, DOT1L, ELAC1, H2BC13, IYD, MAP3K9, MGP, NET1, NTNG1, PPFIA4, PRKAG3, PXMP4, RBM46, SEMA3C, SH3TC1, TDRKH, VGLL3, YJEFN3, ZNF169
Column: MRD-92-e70068-s006.pdf-6-LOC101906344

Genes (21): ABCA4, AHR, ARHGAP33, CACNB4, CBS, CHI3L2, ENTREP1, EREG, GPAM, GSTA3, GSTM3, HMOX1, HTR6, METTL13, PDE4B, RBP4, RIMBP2, SPATA31F3, SYNM, TRPM2, WNT5A
Column: MRD-92-e70068-s006.pdf-7-DCLK3

Genes (21): ANGPTL4, C1R, C5AR2, CCDC150, DZANK1, IFFO1, ISG20, KCNC4, LCK, NT5E, PCBD1, PITRM1, RASD1, SEMA6C, SERPINA1, SH3BP1, SPOCK1, STK10, TNFSF18, WDR75, WNT11
Column: MRD-92-e70068-s006.pdf-8-LOC112445761

Genes (17): ABCC9, CARD10, GPC2, HOXD9, HSF5, IMMP2L, INHBE, IPCEF1, KLF13, OPA1, OPRM1, PTPRN2, RASGEF1A, RHBDL1, STRADB, WT1, ZBED3
Column: MRD-92-e70068-s006.pdf-9-SOGA1

Genes (20): AZGP1, CTCFL, FILIP1, FRZB, IKBKE, KCTD17, LZTS2, MAFG, NRG2, OMP, PRODH, RASL11A, RASSF2, RGL3, RNF125, RPL3L, RPS29, SAMD11, SLC29A3, SYTL5
Column: MRD-92-e70068-s006.pdf-10-WLS

Genes (17): ACSM1, ALOX15, BACH2, CCDC87, CDA, CLDN11, FRK, GCKR, GRIN2D, GRM5, HOXD8, NMUR2, PMVK, RPL38, SLC35F1, SMPD3, YARS1
Column: MRD-92-e70068-s006.pdf-11-FSHR

Genes (20): ADCY10, APOBEC1, CNTNAP4, DCC, DNAI2, FRS3, IFNAR1, KIF26A, LRRC15, MACROH2A2, MRM1, NKX3-1, PCDHB11, PXN, RINL, SELP, SERPINC1, SHF, TTC39C, YOD1
Column: MRD-92-e70068-s006.pdf-12-HS3ST1

Genes (20): ASB15, CLVS2, GPRC5A, IHO1, INSIG1, LCA5, MIXL1, MUC13, NTSR2, PKIB, RASIP1, RILPL2, SH3GLB1, TIMP3, TJP3, TMEM232, TMEM44, URB2, VEPH1, YWHAZ
Column: MRD-92-e70068-s006.pdf-13-LOC104975426

Genes (19): ALPL, ARHGAP28, CLEC14A, DOCK10, FTSJ3, GABRA3, GRIA2, LRRN4, MAB21L2, MATCAP1, PAQR9, PSMA8, PVR, SCAND3, SNAI1, SRPX, THBS1, TRPM5, UBA7
Column: MRD-92-e70068-s006.pdf-14-LRRIQ1

Genes (16): ARHGAP15, BCL2, CACNG4, CTXN1, FRMD4B, IGDCC4, LRRC66, MBNL1, MOGAT1, PPP2R2B, PROCA1, PTGDS, RTKN2, S1PR5, TACR1, UAP1
Column: MRD-92-e70068-s006.pdf-15-TARS

Genes (19): ADGRL3, AP1S3, ARC, ART4, CNR2, GUCY2C, KLHL35, LRRN3, MUC15, PET100, PRR5L, RPS28, SLC30A2, TFPI2, TGFB3, TM4SF20, TMEM200A, TST, VWA7
Column: MRD-92-e70068-s006.pdf-16-KCNJ16

Genes (19): ANKRD55, CARTPT, CCDC8, CDKL2, CTH, DOK5, DUOX2, GRIN1, LRRC4C, NLGN2, RHOH, RPS21, RPS27, SHISA2, SLC67A1, SLC6A13, TLCD2, ZFP69B, ZNF365
Column: MRD-92-e70068-s006.pdf-17-ARHGAP36

Genes (20): CACNA1I, CBX7, CD274, CLK1, DGKI, F2RL2, FAP, FBXO33, GAL, JAG1, KCTD16, MYO18A, MYOT, NEURL1, NMUR1, PTPN6, RAB8B, SLC5A9, SPTSSB, WDR36
Column: MRD-92-e70068-s006.pdf-18-LOC112443856

Genes (19): APLP1, CAPN6, CCR10, CSF2RA, ECHDC2, ETV5, FAM216B, GLIS1, GRIK1, KLHL17, LLGL2, LPAR1, NPR3, NRK, PRDM16, PREX1, SLC28A2, STK17A, TMEM35B
Column: MRD-92-e70068-s006.pdf-19-ETV4

Genes (15): ATP1A2, CHL1, CRYBA1, CSGALNACT1, FAM107A, FAT2, ITGAV, LRATD1, NTS, OMG, OVOL3, PRELP, REEP6, TIRAP, ZNF853
Column: MRD-92-e70068-s006.pdf-20-LOC112442996

Genes (20): ACP4, ANKRD9, ANO3, ARHGAP8, BDNF, CA5A, CILP, FSD2, MYH1, NR2F1, POLN, SCN10A, SHISA9, SLC24A3, SMAD6, SYT3, TAFA3, UBXN10, UTP20, ZNF2
Column: MRD-92-e70068-s006.pdf-21-LOC101906531

Genes (16): ADAMTS4, ALPK2, ASAP3, CFAP58, E2F2, GALNT15, HMGXB4, KIF26B, MICALL2, NOBOX, NT5DC3, PRSS53, RNF133, SS18L1, STIL, TGM5
Column: MRD-92-e70068-s006.pdf-22-LOC100848226

Genes (17): ADAMTSL1, AFMID, ANK2, CYP1B1, EPHA1, EXD3, FUT6, GPR18, IL3RA, IRGC, ITGB6, KCND1, MAP6, NUP205, OTOL1, RBFOX3, ZNF385A
Column: MRD-92-e70068-s006.pdf-23-DTX4

Genes (21): ADAM33, ATP6V1C2, ATP9A, CDH16, CHAC1, CYP4F2, FAM199X, FNDC4, FOXN2, GJA4, HAVCR2, HOXA4, MATN3, MSX1, PTPRE, PTX3, SELENOP, SLC6A14, SPRY3, TRAF5, ZNF157
Column: MRD-92-e70068-s006.pdf-24-MYO7A

Genes (25): AP5B1, ARSI, BSN, CACNA1D, CD200, CDH4, CORO2A, FOSB, GPR156, KRT10, LPL, NAIP, OR11H6, PLVAP, PSD4, PTPRR, RPL37, SEMA5B, SGIP1, SLC1A3, SSTR1, ST14, TBC1D25, TMEM130, TMEM182
Column: MRD-92-e70068-s006.pdf-25-LOC112446500

Genes (15): C2CD4B, CD160, DAPP1, EXOSC6, GGT5, GGTA1, METTL21A, NPY5R, PIGZ, SLC7A14, SLC9B1, SPATA13, TAMALIN, TPRA1, ZNF232
Column: MRD-92-e70068-s006.pdf-26-LOC101905966

Genes (11): DHRS13, GAL3ST2, GJB3, GPR22, IFIT2, LPIN3, NR5A1, PDE11A, SLC25A35, TMEM38A, WDR72
Column: MRD-92-e70068-s006.pdf-27-LOC101904714

Genes (28): ABCB9, BAALC, BCO2, CARD6, CPEB2, DLL4, FAM167A, FSHB, IL12A, KCNT2, MEP1B, MT1A, PECAM1, PLEKHO2, PTHLH, REL, RORB, SEZ6L, STC2, TFCP2L1, THNSL1, TNFAIP6, TPD52L1, UNC5C, WDR49, XKR8, ZMAT4, ZNF19
Column: MRD-92-e70068-s005.pdf-0-ZBTB8A

Genes (27): ADAMTSL3, ADRA1A, AKAP3, CD40, ENTHD1, FAM162B, FATE1, HPS6, IL7R, JPH1, KCNH8, KIT, KRT18, LURAP1L, MT1E, MYT1L, PIK3CG, PJVK, REG4, SDC1, SGK1, SPATS1, TAAR1, TEKT3, TNFRSF6B, WFDC2, ZBTB16
Column: MRD-92-e70068-s005.pdf-1-NTRK1

Genes (27): ANKRD34B, CACFD1, CBX2, CDHR5, CPT1B, ETV1, FBXL6, FGFR4, GBP6, GDAP1L1, GRK6, GSN, HPCAL4, MAP3K9, NBEAL2, OGDHL, OPCML, P2RX7, PDE4B, PLAUR, PPFIA4, PRRG2, SLC60A1, SPATA31F3, TRIM50, TRPM2, VIPR2
Column: MRD-92-e70068-s005.pdf-2-PRSS50

Genes (26): ACSM1, ALOX15, CARD10, CCDC87, CD24, CDA, FAM110A, FRAT1, GABBR2, GNAT3, GPC2, GPR146, GRB7, HSF5, IFFO1, LCK, LNX1, PDXP, PDZD7, PTPRN2, RASSF2, RPL3L, SEMA6C, SERPINA1, SLC29A3, TNFSF18
Column: MRD-92-e70068-s005.pdf-3-ANGPTL4

Genes (27): ADAMTS2, ADCY10, CXCR6, FRS3, GAB3, GABRR3, GPR135, GPRC5A, IHO1, KRT14, KRT17, LRRN4, LY6E, MACROH2A2, MATCAP1, MIXL1, MRM1, PAQR9, PSMA8, RAB38, SNAI1, SPATA46, SRPX, TMEM44, TRPM5, UNC5B, WWC1
Column: MRD-92-e70068-s005.pdf-4-CLDN11

Genes (28): AHSG, ANK1, APOLD1, ARC, ART4, BCL2, CACNG4, CTXN1, CYP17A1, EPHA7, FAIM2, KCNE5, KCTD16, KLHL35, LRRN3, METRNL, MLYCD, MUC15, NEURL1, NMUR1, NPTX2, PRR5L, PTPN6, SLC5A9, SLC67A1, SLITRK6, TLCD2, ZFP69B
Column: MRD-92-e70068-s005.pdf-5-LRRC66

Genes (28): ADAMTS4, AIF1, ATP1A2, BEND6, BOK, CA5A, CCR10, COL3A1, DRAM1, ETV4, GAL, GPR137C, KLB, MICAL2, MICALL2, MYH1, OMG, PREX1, SEPTIN4, SHISA9, SLC10A6, SNN, SPTSSB, TACC2, TMEM95, TNFSF10, TRABD2B, TRO
Column: MRD-92-e70068-s005.pdf-6-NPC1L1

Genes (27): CACNA1D, CDH16, CDH4, CNTF, CYP4F2, EPHA1, FOSB, GGT7, GJA4, GPR18, HAVCR2, HOXA4, KRT77, MMP9, MSX1, NAIP, NECTIN4, OTOL1, PHLDA1, RTN2, SLC7A14, STAC2, TMEM130, TRAF5, TUBB3, ZBTB32, ZNF157
Column: MRD-92-e70068-s005.pdf-7-PTPRB

Genes (9): ARL13A, C2CD4B, CXCL3, CYP2C19, GGT5, GGTA1, PIGZ, RAMP2, SPATA13
Column: MRD-92-e70068-s005.pdf-8-CATSPER3

Genes (22): AFG3L2, CACNB4, CBLN4, CCDC107, CCDC40, CDX2, CNN2, CSH2, CUEDC1, DDIT4, DNLZ, DYNC1H1, EIF4G1, FOLR1, INPP5F, KIAA1210, LMO2, PCYOX1, PPM1J, SLC24A5, TMEM176B, UPK1A
Column: MRD-92-e70068-s007.pdf-0-GHR

Genes (18): ACADVL, CARS2, CD81, CDKN2A, CRACR2A, DCT, FAM216B, ICE1, IFI6, MTHFD2L, MYEF2, NKX6-2, PSMB10, RAMP2, SH2B2, TMEM278, UBN1, WDR1
Column: MRD-92-e70068-s007.pdf-1-CCDC137

Genes (19): AKAP4, ANTXR2, APOH, ASPN, CHST4, CIB3, CITED2, DDB1, DNAJC5, GAB2, GADD45B, INPPL1, ITPKA, MRPL36, MZT2B, RABL6, SUPT6H, USP36, ZNF350
Column: MRD-92-e70068-s007.pdf-2-NENF

Genes (21): ANKRD29, ANKRD40CL, AP3D1, BRD3, C1D, CBR4, CENPB, CTCFL, DUSP28, DYNLL2, FBXO31, MT2A, PPFIA1, RANBP1, RARRES1, SGIP1, TMEFF2, TMEM119, UBE2E1, ZC3H18, ZNF628
Column: MRD-92-e70068-s007.pdf-3-DGKZ

Genes (22): ALS2CL, ARRDC4, BRD9, CBS, CCDC198, CTDP1, DEPP1, ENPP6, ESPN, FGF10, FST, GAK, GSKIP, HRAS, HSF1, IMPG1, KANSL3, MME, MON1A, MRM1, PTH2, RASSF4
Column: MRD-92-e70068-s007.pdf-4-TMEM140

Paper: PMC12645189
